Paper: PMC6002485
Gene lists read by software from the paper's tables and supplementary files (Rummagene). Names were converted to human gene symbols, whatever the organism studied; row order is not kept.

Column: fendo-09-00308.nxml--Gene
Caption: To investigate the direct estrogenic effect in teleost pituitary, E**2**  Genes downregulated by E2 in prepubertal grass carp pituitary cellsRYR3ATP2BCELSR1LDLRGRNDHCR24LSSNSDHLSCRIBSGSM1FAM13ASFRP2CTNNB1CD2APZNFX1TSC22D3TIMP3TIMP2BRD4JIP2PHIPCRIM1IGF1RCOL5ASPTPRFNAV2ANKABCA3RAPGEF2FN1TBX20RFX1ADARBFAM120CSSTR3MAP1
Genes (24): S100B, PLAU, DRC7, HYAL2, NR5A1, TRDMT1, DERL3, NRP1, LRRC4, FAM222A, SYT13, GREB1, FGFR4, FBN1, PGR, OCLN, NUPR1, RNF4, TMTC2, HAPLN3, PLP1, TMEM53, DRD2, PPT2

Column: fendo-09-00308.nxml--Name
Genes (32): ATP2A2, ABCA3, FAM13A, PTPRF, CTNNB1, CRIM1, SSTR3, FN1, TSC22D3, TBX20, BRD4, CD2AP, RAPGEF2, SFRP2, RYR3, PHIP, LSS, GRN, SGSM1, DHCR24, CELSR1, NAV2, TIMP3, NSDHL, MAPK8IP2, LDLR, RFX1, ZNFX1, TIMP2, SCRIB, IGF1R, FAM120C
